Paper: PMC8819006
Source: Rummagene, which extracts columns of genes from supplementary tables. Genes are given as human symbols even where the study used another organism, and not in the table's order.

Column: DataSheet2.xlsx-Table_S10-Unnamed_6
Caption: Click here for additional data file
Genes (8): C12orf57, C2, C3, C4A, C5, C6, C7, C9
